Paper: PMC9659360 (part 3 of 3)
Source: Rummagene, which extracts columns of genes from supplementary tables. Genes are given as human symbols even where the study used another organism, and not in the table's order.

Column: mmc2.xlsx-Table_S12-Unnamed_2
Caption: Supplementary data 2
Genes (97): ABCA12, ACTBL2, AKR1B10, ALOXE3, ANKRD18B, ANKRD34B, ATP10B, BIK, BNIP5, CACNG8, CARD14, CCSER1, CEACAM5, CEACAM7, COL22A1, COL9A2, CPXM1, CTAGE4, CYP2J2, DDIT4L, DEPDC7, DSG3, EDN2, EGLN3, FA2H, FAM169A, FAP, FBN2, FGF19, FUT2, FUT6, GAD1, GBP6, GBX2, GCKR, GPT2, GRHL1, H1-3, H1-4, H2BC15, H3C6, H4C5, HAP1, IL4I1, IRF6, ITGA11, ITGB8, KCNG1, KIF26B, KIRREL2, KRT15, KRT16, KRT17, KRT6B, KRT81, MB, MMP13, NCCRP1, NPTX1, NR1D1, PADI1, PITX2, PKP1, PLEKHG5, PMS2, PRSS1, PSAT1, PSG4, PSPH, PTPRH, RAET1L, RASSF6, RHCG, RHOV, RNF39, RPRM, RTN4RL2, RUNDC3A, SALL4, SCML2, SHOX2, SLCO5A1, SOX4, SOX9, SPP1, SYNGR3, TFAP2A, TMEM59L, TNFRSF25, TUBB2B, TUBB3, VN1R1, XDH, YOD1, ZFHX4, ZNF107, ZNF92

Column: mmc2.xlsx-Table_S12-Unnamed_3
Caption: Supplementary data 2
Genes (282): ACOX2, ACSS2, ACTN4, ADAM8, ADAMTS8, ADCY5, ADRA1D, ADRA2C, AGR2, AKR1C1, ALDH3A1, ANGPT1, ANKRD34A, ANXA6, APOBEC3B, APOBEC3D, APOD, APOH, AQP3, AQP7, ARHGAP18, ARRB1, ARX, AXIN2, BAAT, BAG1, BAG3, BCL11B, BCL2L11, BSN, BTBD19, C1QTNF6, C2CD4B, C5, CACNA1D, CAMSAP3, CARD9, CASKIN2, CAT, CCDC102A, CCND3, CD247, CD79A, CDHR4, CEACAM1, CEACAM6, CEBPD, CFD, CFI, CHRNA10, CIC, CNP, COL20A1, COL21A1, CRYM, CTDSPL, CTNND2, CYB561D2, CYP4F12, CYP51A1, DAB2IP, DACT2, DHCR24, DLL4, DNAJA1, DNAJB5, DOK3, DOK4, DSCAML1, EHF, EID3, ELMO1, ELMO3, ELN, ELOVL3, EMILIN1, EMP2, EMP3, ENHO, ENO3, EPHA4, EPHB6, EPS8L3, ERF, ETS2, EXOC3L4, FAM53B, FAM78A, FASN, FBXW10B, FERMT3, FFAR4, FGFR2, FGFR3, FGFR4, FHOD1, FLRT3, FRAT1, GALNT16, GAS2L1, GCHFR, GGT6, GJB1, GJD3, GPM6B, GPR162, GPRIN2, GRIP2, HLA-DMA, HLA-DMB, HYAL2, HYDIN, ID1, ID3, IFFO2, IGSF10, IL1R2, IL22RA1, INF2, INTS5, ITGAL, ITGB2, ITIH2, IZUMO4, JUND, KANK2, KBTBD8, KCNC3, KCNK5, KIF26A, KLB, KRT18, KRT4, LAG3, LMNA, LSP1, LY6E, LYNX1, MALL, MAP3K11, MCF2L, MDGA1, MED25, MGAM, MSRB1, MTUS1, MUC12, MUC5B, MXD4, MYD88, MYH10, MYH14, MYO18A, MYO1A, NBEAL2, NCALD, NECAB2, NES, NEURL1B, NINJ2, NOTCH4, NPY1R, NR1H4, NR2F1, NR4A1, NR4A2, NRGN, NTRK3, NTS, OLFML2B, OLFML3, OSR2, OVCA2, PCDH9, PCDHA3, PCDHAC2, PCDHGC3, PCOLCE2, PCSK9, PDE10A, PDE3A, PDE3B, PEG10, PHLDB1, PHLPP1, PHOSPHO1, PIK3R3, PKDCC, PKIA, PLA2G10, PLCD4, PLCXD3, PLEKHF1, PLIN5, PLXNA2, PLXND1, POR, PPP1R3F, PREX1, PRIMA1, PRR5, PTPRCAP, RAB43, RADIL, RAP1GAP, RASL11A, RASSF5, RASSF7, RDH5, REEP1, RERG, RERGL, RGS14, RGS9BP, RTN4RL1, S100A4, S1PR3, SAMD11, SCARA5, SCD, SCO2, SELENBP1, SEMA6B, SERPINA6, SERPINF1, SFRP4, SH3TC1, SLC15A2, SLC25A18, SLC26A1, SLC26A9, SLC27A3, SLC45A4, SLC51B, SLC5A11, SLC66A2, SMAD6, SMIM5, SNCA, SNX22, SPEF1, ST8SIA4, STARD8, SULT1A1, SYNM, SYP, SYTL5, TBX2, TBX3, TBXAS1, TCIRG1, TGM1, TMEM213, TMEM37, TMT1A, TNFSF15, TOB1, TPPP3, TRAFD1, TRAPPC14, TREX1, TRIM26, TSNAXIP1, TSPAN12, TST, TTC4, TYW1B, UNC93B1, UPK3B, VAV3, VPS18, VTN, WDR81, WFS1, ZBED2, ZC3H4, ZFP36L2, ZNF341, ZNF43, ZNF469, ZNF628, ZNF675

Column: mmc2.xlsx-Table_S12-Unnamed_4
Caption: Supplementary data 2
Genes (918): A1CF, AADAT, AARS2, ABCB8, ABCB9, ABHD14A, ACAP1, ACAP3, ACAT2, ACOT11, ACY1, ACY3, ADAM22, ADAT3, ADCK5, ADH6, ADI1, ADRA2A, AGFG2, AGMAT, AHSA1, AIF1L, AKR1C4, AKR7A2, ALAD, ALDH16A1, ALDH3B2, ALDH4A1, ALG1, ALG3, ALKBH7, ALYREF, AMACR, AMBP, AMDHD2, AMH, AMIGO3, ANAPC15, ANAPC2, ANK1, ANKLE1, ANKRD39, ANKRD54, ANKRD9, ANKS4B, ANTKMT, ANXA10, ANXA13, ANXA9, AP1M2, AP2M1, AP2S1, APEX2, AQP11, ARHGAP33, ARHGEF19, ARHGEF39, ARL6IP4, ARMC5, ARMC6, ASB4, ASB9, ASF1B, ASRGL1, ASTN2, ATAD3A, ATAD3B, ATP6V0C, ATP6V0D1, ATP6V0E2, ATPSCKMT, AURKA, AURKAIP1, AURKB, B9D1, B9D2, BAD, BCAS1, BCKDHB, BCL2L12, BCL7C, BCO2, BDH1, BIN1, BIRC5, BLOC1S1, BMP4, BMP8A, BOP1, BRAT1, BRI3BP, BRICD5, BRME1, BUB1B, C11orf86, C16orf95, C19orf47, C1orf122, C1orf159, C1orf53, C21orf58, C2orf72, C9orf152, CA12, CABLES2, CACNA1G, CACTIN, CACYBP, CALR, CAMK4, CAMKMT, CAPN10, CAPN6, CAPS, CASR, CBLN2, CBR1, CCDC157, CCDC34, CCDC40, CCDC74A, CCDC74B, CCNA2, CCNB1, CCNE2, CCNF, CD24, CD320, CDC20, CDC25A, CDC25C, CDC45, CDC6, CDCA2, CDCA3, CDCA5, CDCA7L, CDH6, CDKN2A, CDKN2C, CDKN3, CDT1, CELSR2, CENPA, CENPI, CENPM, CENPO, CENPP, CENPT, CENPV, CENPW, CETN2, CFAP184, CHAC2, CHAF1A, CHAF1B, CHCHD6, CHDH, CHGA, CHLSN, CHRNA5, CHST13, CHST7, CHTF18, CIDEC, CIMIP2C, CKB, CKMT1A, CKS2, CLDN2, CLDND2, CLEC11A, CLN6, CLSPN, CMC4, CNFN, CNN3, CNTNAP2, COMMD4, COMMD9, COMTD1, COPRS, COPS6, CORO1A, COX5B, COX8A, CPLX2, CPS1, CPSF1, CRB3, CRELD2, CRIP2, CRIP3, CRP, CSPG5, CTU1, CTXN1, CXXC1, CXXC5, CYB561, CYB5B, CYP4F3, DBF4B, DBI, DCTPP1, DCXR, DDC, DDX39A, DDX54, DECR2, DEGS2, DERL3, DGAT1, DGCR6, DGCR6L, DHCR7, DHFR, DHRS1, DHX30, DIO2, DISP2, DKK1, DLGAP5, DLL3, DMBX1, DNA2, DNAAF11, DNAAF3, DNAAF8, DNLZ, DNMT1, DNPH1, DOHH, DPCD, DPEP1, DPF1, DPM3, DPP3, DRC9, DSEL, DTL, DTYMK, DYNC2I2, DYNLT2, DYNLT2B, E2F1, E2F2, E2F7, E2F8, EBP, ECE2, EFCAB12, EFHC2, EHMT2, ELOVL6, EMC10, EMC6, EME2, EMILIN3, ENDOG, ENKD1, ENTPD2, ENTPD3, EPHB3, EPN3, ERCC6L, ERVMER34-1, ESCO2, ESPL1, ETV2, EXO1, EXOSC4, EZH2, F12, F7, FADS2, FAM111B, FAM171A2, FAM185A, FAM20A, FAM222A, FAM229A, FAM229B, FAM43B, FAM53A, FAM81A, FANCA, FANCG, FANK1, FBF1, FBXL15, FBXL6, FBXO43, FBXO9, FBXW9, FCGBP, FDFT1, FDPS, FDXR, FEN1, FGFBP1, FIBCD1, FNTB, FOXA1, FOXM1, FOXN4, FOXRED1, FOXS1, FZD1, FZD9, G6PD, GABRQ, GADD45GIP1, GALK1, GALM, GALNT4, GAMT, GAS2, GATM, GCAT, GCSH, GDF11, GEMIN4, GFUS, GINS1, GINS2, GINS4, GJB4, GLA, GLDC, GLP1R, GLS2, GLTPD2, GLYATL2, GLYCTK, GMNN, GMPPB, GNB1L, GPAA1, GPHRB, GPR137C, GPR143, GPR37, GPS1, GPX2, GRAMD1B, GRIK2, GRIN2C, GRWD1, GSC, GTSE1, GUK1, GYG2, H2AC11, H2AC13, H2AC17, H2AC20, H2AX, H2BC11, H2BC12, H3C10, HABP2, HAUS5, HCFC1, HES6, HEXIM1, HGD, HGFAC, HJURP, HMG20B, HMGCS1, HNF1A, HNF4A, HNRNPA2B1, HNRNPAB, HNRNPL, HOGA1, HOXB13, HOXB6, HPDL, HR, HS6ST1, HSD11B1L, HSD17B1, HSD17B7, HSP90AA1, HSPA1A, HSPA1B, HSPA8, HSPB1, HSPBP1, HSPE1, HTR2B, HTRA1, HYAL3, IDI1, IER5L, IFT122, IGFBPL1, IGFLR1, IGSF9, IL11RA, IL17RB, IMP3, IMPA2, INCENP, INHBB, INSL4, IPO4, IRF2BP1, ISOC2, ISYNA1, ITGAE, ITPKA, JMJD8, KATNB1, KCNC4, KCNE3, KCNF1, KCNH3, KCNJ16, KCNK2, KCNMB4, KCTD17, KHDC1, KHK, KIAA1614, KIF12, KIF18B, KIF20A, KIF22, KIF24, KIF2C, KIF9, KIFC1, KLHDC7A, KLHDC9, KLHL13, KLHL17, KLHL25, KPNA2, KRT8, KSR2, LAGE3, LGI2, LHX2, LIAT1, LIG1, LIPE, LIPT2, LLGL2, LMNB1, LMNB2, LNP1, LRP3, LRPAP1, LRRC14, LRRC26, LRRC45, LRRC56, LSM7, LSS, LY6G5C, MACROD1, MAD1L1, MAGIX, MANEAL, MANF, MAP1A, MAP2K6, MAP6D1, MATCAP1, MBD3, MBLAC1, MCAT, MCCC1, MCM10, MCM2, MCM3, MCM4, MCM5, MCM6, MCM7, MDH1B, MEDAG, MESP1, METRN, MGAT5B, MIF, MIPEP, MKI67, MLEC, MLF2, MLNR, MMAB, MNS1, MORN2, MPC2, MPND, MPP2, MPV17L, MPV17L2, MRAP2, MROH6, MRPL12, MRPL4, MRPL41, MRPS12, MRPS26, MTARC1, MTHFS, MUC13, MVD, MVK, MXD3, MYBL2, MZF1, MZT2A, MZT2B, NACC1, NAT14, NCAPD2, NCAPD3, NCAPG, NCAPH, NCLN, NDOR1, NDUFA11, NDUFA2, NDUFAF3, NDUFB11, NDUFB2, NDUFB7, NDUFS3, NDUFS7, NEB, NEFL, NETO2, NHERF1, NHERF4, NHLH1, NHP2, NICOL1, NKX3-2, NME1, NME2, NME3, NOC2L, NOC4L, NOL12, NOSIP, NPBWR1, NPW, NPY2R, NR2F6, NRTN, NSDHL, NT5DC2, NT5M, NTHL1, NTMT1, NUBP2, NUDC, NUDT1, NUDT16L1, NUDT3, NUDT8, NXPH2, OAZ3, OIP5, ONECUT3, ORAI2, ORC1, OST4, PACSIN1, PACSIN3, PAGR1, PANK1, PAQR4, PAQR9, PARD6A, PARD6G, PASK, PCDHA13, PCDHB5, PCNA, PCSK1N, PCYT2, PDF, PDGFD, PDK2, PDXP, PDZK1, PEBP1, PELI3, PFN1, PGAM1, PGP, PGRMC1, PHB1, PHF19, PHF7, PHPT1, PHRF1, PHYHIPL, PIERCE1, PIF1, PIGQ, PIGZ, PIN1, PIP5K1C, PKD2, PKM, PKMYT1, PKN3, PLK1, PMPCA, PMVK, PODXL2, POLA2, POLD1, POLD2, POLE, POLE4, POLR2E, POLR2F, POLR2L, POLR3K, POMT2, POP5, POP7, PPFIA3, PPP1R16A, PRADC1, PRDX2, PROC, PRODH, PRODH2, PROM2, PRPS1, PRR15, PRR15L, PRR22, PRR7, PSMB3, PSMD3, PSRC1, PTCH2, PTDSS1, PTMS, PTOV1, PTRH1, PXMP2, QPCTL, QPRT, QRFPR, QTRT1, RAB26, RAB36, RAB40B, RABEP2, RABL6, RAD54L, RAD9A, RAMP1, RASD1, RAVER1, RBM14, RBM42, RDH14, RECQL4, REEP6, RELL2, RET, RFC2, RFC3, RFC5, RHBDL3, RHCE, RHNO1, RHPN1, RIBC2, RIMBP3, RIMKLA, RNASEH2C, RNF26, RNF43, RNFT2, RNPS1, ROGDI, ROMO1, RPGRIP1L, RPS10, RPS19BP1, RPUSD1, RRM2, RRS1, RTEL1, RUVBL2, SAC3D1, SACK1B, SACK1D, SAFB2, SALL1, SAMD1, SAMD15, SAP30, SAPCD2, SARS2, SCAND1, SCARA3, SCGN, SDF2L1, SEMA4G, SEPTIN1, SF3B5, SFXN2, SFXN5, SGK2, SH3BP1, SHMT1, SHPK, SIGMAR1, SIVA1, SIX1, SIX4, SKP2, SLC12A2, SLC17A4, SLC23A1, SLC25A1, SLC25A10, SLC25A21, SLC25A34, SLC25A35, SLC25A53, SLC29A4, SLC2A5, SLC2A8, SLC30A3, SLC33A2, SLC38A12, SLC38A4, SLC39A3, SLC39A4, SLC52A1, SLC61A1, SLIRP, SLX9, SMO, SMPD4, SNRNP25, SNRNP70, SNTA1, SOX2, SP9, SPAG5, SPATA2L, SPC24, SPC25, SPDEF, SPIB, SPR, SPRYD4, SPTSSB, SQLE, SREBF1, SRM, SRRT, SRSF2, SSBP4, SSNA1, STEAP1B, STEAP3, STOX1, SUOX, SURF6, SUV39H1, SWSAP1, SYCE1L, SYNGR1, SYNGR4, SYT12, SYT3, SYT6, TACC3, TAF6L, TAFA5, TAOK2, TBCD, TBL3, TCF19, TCP10L, TCTN2, TECR, TELO2, TERT, TESC, TET1, TEX15, TF, TGFBR3L, THAP11, THAP7, THEM6, THOC3, THOP1, THRA, TIAM1, TICRR, TIGD3, TIMELESS, TIMM21, TIMM8B, TINAG, TIPE1, TK1, TM4SF20, TM4SF4, TM7SF2, TMA7, TMEM121, TMEM129, TMEM141, TMEM147, TMEM160, TMEM161A, TMEM201, TMEM223, TMEM238, TMEM253, TMEM256, TMEM45A, TMEM53, TMEM97, TMSB15A, TMSB15B, TMT1B, TOE1, TOMM40, TONSL, TOP2A, TPGS1, TPX2, TRAPPC5, TREX2, TRIM54, TRMT2A, TRMT61A, TRMU, TRNP1, TROAP, TSEN54, TSR3, TUB, TUBA1B, TUBA4A, TUBA8, TUBB4A, TUBB4B, TUBG1, TUSC2, TXNDC5, TYMS, U2AF2, UBE2S, UBE2T, UBXN11, UBXN8, UCP2, UCP3, UFSP1, UGT1A6, UGT2B15, UHRF1, ULK4, UNC5A, UPK1B, UQCC5, UQCR11, UROD, USH1C, VAMP1, VASH1, VASH2, VAX2, VCAN, VIL1, VMA22, VWA1, WDR54, WDR62, WDR90, WNK2, WRAP53, WWOX, XRCC3, ZBTB45, ZBTB8B, ZDHHC12, ZFYVE21, ZNF219, ZNF414, ZNF444, ZNF488, ZNF497, ZNF511, ZNF574, ZNF576, ZNF580, ZNF668, ZNF703, ZNF771, ZNF787, ZNF789, ZNF837, ZNHIT2, ZWINT
